Source: Rummagene, which extracts columns of genes from supplementary tables. Genes are given as human symbols even where the study used another organism, and not in the table's order.

Genes (796): A2M, ABCE1, ABCF1, ABCF2, ABRACL, ACAT2, ACLY, ACOT7, ACP7, ACSL4, ACTB, ACTG1, ACTN1, ACTN4, ACTR1A, ACTR3, ADAM10, ADAMTS8, AGRN, AHSA1, AIMP1, ALDH16A1, ALDH1A3, ALDOA, ANKK1, ANO6, ANXA1, ANXA11, ANXA3, ANXA4, ANXA5, ANXA6, ANXA7, AOC1, APCDD1, APEH, APLP2, APOA1, APOE, APP, APRT, ARAF, ARCN1, ARF4, ARHGDIA, ARPC3, ARRDC1, ASNS, ATIC, ATOX1, ATP1A1, ATP1B1, ATP1B3, ATP5F1B, ATP6AP1, ATP6AP2, ATP6V1H, ATRN, AXL, B2M, B3GALT6, B4GALT1, B4GALT5, BAG5, BANF1, BLVRA, BLVRB, BMP1, BMP7, BSG, BTD, BZW2, C1QBP, C3, CA1, CA2, CAB39, CAD, CALR, CAND1, CANX, CAPG, CAPN1, CAPRIN1, CAPZA1, CAPZB, CARS1, CBR1, CC2D1A, CCAR2, CCDC80, CCL20, CCT2, CCT3, CCT4, CCT5, CCT6A, CCT7, CCT8, CD109, CD151, CD276, CD81, CD82, CD9, CDC42, CDH1, CDH13, CEP55, CFB, CFH, CFL1, CHI3L1, CHST11, CILP2, CIT, CKAP5, CLDN7, CLIC1, CLSTN1, CLSTN2, CLSTN3, CLTC, CLU, CLUH, CNBP, CNDP2, CNGB3, CNN2, COASY, COCH, COL18A1, COL6A1, COL9A3, COMMD9, COPA, COPB1, COPS3, COPZ1, CORO1C, COTL1, CPNE1, CPSF1, CPXM1, CRABP2, CSE1L, CSNK2A2, CST1, CST3, CST4, CTHRC1, CTNNA1, CTNNB1, CTNND1, CTSB, CTSD, CTSZ, CUL1, CUTA, CYB5B, CYCS, CYFIP1, CYRIB, DAG1, DARS1, DAZAP1, DBN1, DCTN2, DDB1, DDX1, DDX17, DEK, DERA, DHX15, DHX36, DHX9, DIAPH1, DIS3, DKK3, DLAT, DLG1, DNAAF5, DNAJA1, DNAJA2, DNAJB1, DNAJB11, DNM1L, DNM2, DOCK9, DPP3, DPP7, DPYSL2, DRG1, DSEL, DSP, DSTN, DUT, DYNC1H1, DYNC1I2, ECM1, EEF1A2, EEF1B2, EEF1D, EEF1G, EEF2, EFHD2, EFNB1, EFTUD2, EGFR, EHD4, EHMT1, EIF2S1, EIF2S2, EIF3A, EIF3B, EIF3D, EIF3E, EIF3F, EIF3L, EIF3M, EIF4G2, EIF5, EIF5B, EIF6, ENO1, EPB41L2, EPCAM, EPHA2, EPHA4, EPRS1, ERO1A, ERVMER34-1, ESD, ESYT1, ETF1, EXT1, EXT2, EZR, FAM234A, FAM3C, FARSB, FASN, FAT1, FBLN1, FEN1, FGA, FGG, FKBP4, FLII, FLNA, FLNB, FLOT2, FN1, FRAS1, FSCN1, FTL, FUCA1, FUCA2, G3BP1, G6PD, GALE, GALNT6, GANAB, GAPDH, GAR1, GART, GAS6, GCN1, GFPT1, GGH, GLA, GLB1, GLCE, GLG1, GLO1, GMPS, GNAI2, GNAI3, GNAS, GNB2, GPC1, GPC4, GPI, GPRC5A, GPX3, GRHL1, GRWD1, GSN, GSPT1, GSPT2, GSTP1, H1-0, H4C1, HARS1, HBB, HBD, HDLBP, HEATR1, HEXA, HLA-A, HLA-B, HNRNPAB, HNRNPF, HNRNPK, HNRNPL, HNRNPM, HNRNPR, HNRNPU, HNRNPUL1, HPRT1, HPX, HSD17B10, HSP90AA1, HSP90AB1, HSP90B1, HSPA4, HSPA5, HSPA8, HSPA9, HSPB1, HSPD1, HSPG2, HSPH1, HTRA1, HUWE1, HYOU1, IARS1, ICAM1, IDH1, IFT25, IGF2, IGF2BP1, IGF2BP3, IGF2R, IGFBP2, IGFBP3, IGFBP4, IGFBP6, IGFBP7, ILF2, ILK, IMPDH2, IPO5, IPO7, IQGAP1, IQGAP2, IQGAP3, IST1, ITGA3, ITGA6, ITGAV, ITGB1, ITGB4, ITM2B, JUP, KARS1, KIF14, KIF23, KIF2A, KIF5B, KLK10, KLK6, KPNA2, KPNA3, KPNB1, KRAS, KRT18, L1CAM, LAMA3, LAMA5, LAMB1, LAMB2, LAMB3, LAMC1, LAMC2, LAMP2, LANCL1, LARS1, LCN2, LDHA, LDHB, LDLR, LGALS1, LGALS3BP, LIMS1, LIN7C, LIPG, LMAN2, LMNA, LOXL2, LOXL4, LRRC59, LTBP2, LTBP3, LUC7L2, LUC7L3, LYZ, MACROH2A1, MAP7D3, MAPDA, MCAM, MCM2, MCM3, MCM4, MCM6, MCM7, MDH1, MDH2, MELTF, MFGE8, MGAT5, MMP11, MMP9, MOCS1, MOGS, MPST, MPZL2, MSN, MTHFD1, MTREX, MYBBP1A, MYH10, MYH9, MYL6, MYO1C, MYO1D, MYO6, NAGLU, NAMPT, NAP1L1, NCAPG, NCKAP1, NCSTN, NELL2, NEO1, NIBAN2, NID1, NONO, NOTUM, NPC2, NPEPPS, NPM1, NPM3, NRP1, NT5C2, NT5DC2, NT5E, NUCLEOLIN, NUMA1, OAF, OAT, OGDHL, OLA1, OLFM1, P4HB, PA2G4, PAEP, PAFAH1B2, PAICS, PALD1, PAM, PARP1, PBDC1, PCBP1, PCBP2, PCNA, PCOLCE2, PCSK1N, PCSK5, PCSK6, PCSK9, PDCD10, PDCD6, PDCD6IP, PDE3A, PDGFA, PDIA3, PDIA6, PDILT, PDLIM4, PDXK, PEBP1, PFKL, PFKP, PFN1, PGK1, PGLS, PHB1, PHB2, PHGDH, PIP, PIP5K1B, PITPNA, PITPNB, PKM, PKP2, PLAT, PLAUR, PLEC, PLOD1, PLOD3, PLS3, PLTP, PNP, PPFIBP1, PPIA, PPIB, PPME1, PPP1CA, PPP1CC, PRC1, PRCP, PRDX1, PRDX2, PRDX3, PRDX5, PRDX6, PREP, PRF1, PRG4, PRKDC, PRMT1, PRPF19, PRPF8, PRSS23, PRSS56, PSAP, PSAT1, PSMA1, PSMA2, PSMA3, PSMA4, PSMA5, PSMA6, PSMB10, PSMB2, PSMB3, PSMB4, PSMB5, PSMB6, PSMB7, PSMC1, PSMC2, PSMC3, PSMC4, PSMC5, PSMC6, PSMD1, PSMD11, PSMD12, PSMD13, PSMD14, PSMD2, PSMD3, PSMD5, PSMD6, PSMD7, PSME1, PSME3, PTBP1, PTGES3, PTGFRN, PTK7, PTPN1, PTPRF, PTPRS, PTPRU, PYCARD, QNG1, QPCT, QSOX1, RAB10, RAB11B, RAB18, RAB1B, RAB35, RAB5A, RAB5B, RAB5C, RAB6C, RAB7A, RAB8A, RACGAP1, RACK1, RAD23B, RAE1, RAN, RARS1, RBP1, RBP4, RCN3, RDX, RHEB, RIC8A, RNH1, RPA1, RPA3, RPL10, RPL10A, RPL12, RPL13, RPL13A, RPL14, RPL18, RPL18A, RPL23, RPL28, RPL3, RPL30, RPL31, RPL36, RPL4, RPL5, RPL6, RPL7, RPL7A, RPL8, RPLP1, RPLP2, RPN1, RPN2, RPP30, RPS11, RPS13, RPS15A, RPS16, RPS17, RPS18, RPS19, RPS2, RPS21, RPS23, RPS24, RPS26, RPS3, RPS3A, RPS4X, RPS5, RPS6, RPS7, RPS8, RPS9, RPSA, RRAS, RRAS2, RTCB, RTN4, RUVBL1, RUVBL2, S100A10, S100A11, S100A3, S100A9, SAA1, SDC4, SDCBP, SEC23B, SEMA3B, SERBP1, SERPINA1, SERPINB2, SERPINB6, SERPINC1, SERPINE1, SERPINE2, SERPINH1, SF3B1, SF3B3, SF3B6, SFN, SFPQ, SFRP5, SHMT2, SLC16A3, SLC1A4, SLC1A5, SLC2A1, SLC39A10, SLC3A2, SLC4A1, SLIT1, SND1, SNRNP200, SNRPD2, SNRPD3, SNRPE, SNX17, SNX9, SOD1, SORBS1, SORD, SORL1, SORT1, SPTAN1, SPTBN1, SRP14, SRPX, SRSF3, SRSF7, SSB, SSRP1, ST14, STAT1, STIP1, STOML2, STRAP, SUPT16H, SYNCRIP, TACSTD2, TAGLN2, TARS1, TBL3, TCN2, TCP1, TF, TFRC, TGFB1, TGFBI, TGM2, THBS4, TIMM50, TIMP1, TINAGL1, TJP1, TJP2, TKT, TLN1, TNC, TNFAIP2, TNFRSF11B, TNFRSF6B, TOLLIP, TOMM34, TOR1B, TPI1, TPP1, TPR, TPT1, TRIM23, TRIM28, TRIP13, TRMT61A, TSG101, TSPAN1, TSPYL2, TTLL12, TUBA1B, TUBA4A, TUBB, TUBB3, TUBB6, TUBB8, TUFM, TXN, TXNDC17, TXNDC5, U2AF2, UBA1, UBA2, UGDH, UGP2, ULBP2, USO1, USP14, USP5, USP7, VARS1, VASP, VAT1, VBP1, VCP, VDAC1, VIM, VNN1, VPS13C, VPS35, VPS53, VWA1, VWA2, WARS1, WDR1, WNT10A, WNT5A, XPO1, XRCC5, XRCC6, XRN2, XYLT2, YKT6, YWHAB, YWHAE, YWHAG, YWHAH, YWHAQ, YWHAZ, ZAP70
Column: 41419_2026_9031_MOESM4_ESM.xlsx-Sheet_1-Gene

Genes (375): ABCD4, ADIPOR1, AFAP1, AKAP6, ALG5, ALPP, AMMECR1, AP3S2, AP4E1, AP4S1, APBB1, AREL1, ARHGDIB, ARSD, ASAP3, ASXL1, ATF6, ATP8B1, ATXN7, AXIN1, AZI2, BBS4, BBS9, BCKDHB, BET1, BIRC5, BLTP1, BMPR1A, BNIP3L, BORCS6, BORCS8, C10orf71, C12orf60, C6orf47, CACNA2D2, CALHM2, CAMKMT, CBLB, CCDC174, CCDC91, CCN3, CCSER1, CCSER2, CDC42SE2, CENPT, CEP295, CFAP410, CFAP92, CKLF, CLDN23, CLGN, CNIH4, CNTROB, COG6, COQ8A, COX17, COX18, COX7B, CPE, CRADD, CRELD2, CRTC2, CTSH, CTSV, CTTNBP2, CYB561D2, CYP2U1, DCLRE1A, DESI2, DGKD, DHRS2, DMRTC1, DNAH10, DNAH9, DNAJC22, DNAJC6, DOCK4, DPH3, DPYSL3, DYNLRB1, DZIP3, E4F1, EBP, EEIG2, EFHD2, EGFR, EIF4EBP2, EPC2, ETV3, EVI5L, FAM107B, FAM110A, FAM117A, FBXO44, FBXW5, FLYWCH1, FOLR1, FOSB, FSTL1, FSTL3, FTH1, FTL, GAB1, GAS6, GCHFR, GEMIN2, GLDC, GMDS, GNG5, GNG7, GNPTG, GPBP1L1, GRAMD4, GREB1L, HELB, HFE, HMGA2, HPCAL4, HS3ST6, HYCC2, ID1, IDUA, IFIT3, IFT20, IFT70A, IGFBP6, IL13RA1, INAVA, IPPK, ITIH4, ITIH6, ITM2B, JAKMIP2, JMJD8, KAT6A, KCNK1, KIAA0040, KLF3, KLHL29, KLHL40, KLHL8, KRT16, KRT7, KRT74, KRT80, KRTAP2-3, KSR1, LAGE3, LAMB2, LCOR, LDHD, LEPROT, LMBRD1, LMO4, LNX2, LPIN2, LTBR, LTF, MAP4K5, MARCHF7, MARCKSL1, MARVELD2, MARVELD3, MAST2, MCEE, MCF2L, MCRIP2, MCTP1, MEF2C, MEGF9, MFAP3, MINDY2, MRPL57, MSANTD2, MT-CO1, MT2A, MTF2, MTRES1, MVK, MZT2B, NBEA, NBPF19, NCOA6, NFIA, NHEJ1, NPHP4, NPTXR, NPW, NR2C1, NR2C2AP, NRBF2, ONECUT3, OSBP2, OSBPL7, OSER1, OSTM1, OVOL2, PACSIN2, PAPLN, PARP2, PCLO, PDGFD, PGBD1, PHACTR4, PIGBOS1, PIGV, PIK3AP1, PIK3CD, PIP5K1C, PLAAT3, PLCB4, PLEKHA8, PLEKHG5, PLEKHJ1, PLEKHM1, PLEKHN1, PLPP3, PLXNB1, POC1B, POMK, PPARA, PPDPF, PPP1R14C, PPP1R35, PPP2CA, PPRC1, PRDM10, PRKAR1B, PRPF40B, PRSS8, PSD3, PSMB10, PTGER4, PTPN14, QKI, R3HDM4, RAB27B, RAB28, RASSF5, RBBP8, RBM20, RCAN1, RELB, REXO5, RGPD1, RHOA, RNF6, RNFT1, RUFY2, S100A2, SATB1, SCOC, SECISBP2, SERPINB7, SERPINF2, SFT2D3, SIDT2, SLC13A3, SLC16A7, SLC25A39, SLC26A2, SLC31A1, SLC35B1, SLC37A3, SLC39A11, SLC50A1, SLC9A5, SLX4IP, SNAPC2, SNAPC3, SNCA, SNRK, SNRNP35, SNX15, SNX29, SORBS1, SOS2, SPPL3, SPRED1, SRCIN1, SREBF2, SS18L1, SS18L2, ST7, STEAP1B, STK33, SUGCT, SUMO1, SVBP, SYTL3, TAB3, TBC1D20, TBC1D30, TBC1D7, TEPSIN, TEX14, TGFBRAP1, TM4SF18, TMCO6, TMEM102, TMEM106C, TMEM141, TMEM164, TMEM184A, TMEM186, TMEM222, TMEM39A, TMEM41B, TMLHE, TMX4, TNFRSF21, TNNC1, TOMM7, TOR1AIP2, TOR2A, TP53, TP73, TPCN1, TRIM37, TRIM44, TRMT11, TSPAN3, TSTD1, TTC14, TTC3, TWSG1, UBA52, UBE2E2, UBN1, UBXN8, UHMK1, WDFY2, WDR17, WWC2, XPR1, YAE1, YAF2, YDJC, ZBTB20, ZBTB44, ZBTB45, ZDHHC17, ZFHX3, ZFP30, ZFP36, ZFY, ZMIZ2, ZNF174, ZNF226, ZNF300, ZNF397, ZNF407, ZNF410, ZNF430, ZNF436, ZNF468, ZNF480, ZNF600, ZNF620, ZNF646, ZNF655, ZNF664, ZNF669, ZNF692, ZNF765, ZNF766, ZNF773, ZNF778, ZNF780A, ZNF8, ZNF813, ZNF845, ZNF888, ZNHIT3, ZUP1
Column: 41419_2026_9031_MOESM6_ESM.xlsx-Proteomics-Gene_name

Genes (495): ACAT1, ACAT2, ACOT8, ACTB, ACTBL2, ACTC1, ACTG1, ADSS2, AGK, AHCY, ALB, ALDOA, ALOX12B, AMMECR1, ANP32A, ANXA1, ANXA2, ANXA3, ANXA4, ANXA5, APEX1, APMAP, ARF3, ARF4, ARFGAP1, ARG1, ARHGDIA, ARMCX3, ATP5F1A, ATP5F1B, ATP5F1C, ATP5PO, ATXN2L, AURKA, AZGP1, BABAM2, BLMH, BLVRA, BUB3, C1QA, C1QB, C1orf174, C1orf35, C3, C8orf33, CADPS, CALML5, CAPNS1, CAPRIN1, CAPZA2, CAPZB, CASP14, CAT, CCDC124, CCDC97, CCT3, CCT4, CCT7, CCT8, CDK1, CDK5, CDSN, CFL1, CHCHD3, CKB, CLIC1, CLNS1A, CMAS, CNN2, CNP, CS, CSNK1A1, CSNK1E, CSNK2A1, CSTA, CTSD, CTSZ, CTTN, CYC1, CYTH3, DBR1, DCAF7, DCD, DDAH1, DDOST, DDX1, DDX17, DDX39B, DDX3X, DDX47, DDX6, DECR1, DENR, DIMT1, DNAJA1, DNAJA2, DNAJB1, DNAJC9, DNTTIP1, DPM1, DRG1, DSC1, DSG1, DSP, DSTN, ECH1, EEF1A1, EEF1D, EEF1G, EEF2, EIF2B1, EIF2S1, EIF2S2, EIF2S3, EIF3E, EIF3F, EIF3G, EIF3H, EIF3I, EIF3J, EIF3K, EIF3M, EIF4A1, EIF4A3, EIF4E, EIF4E2, EIF4H, ELAVL1, EMD, EMG1, ENO1, EPCAM, ERAL1, ERP44, ETF1, ETFA, ETFB, ETV5, EWSR1, EXOSC2, EXOSC4, EXOSC5, EXOSC6, EXOSC8, FABP5, FAM168A, FAM204A, FBL, FLG, FLG2, FOXL2, FRG1, FUS, G3BP1, GAPDH, GAR1, GDI2, GGCT, GGH, GLOD4, GNAS, GNB3, GNPDA1, GOT2, GSDMA, GSTP1, H1-10, H1-3, H2AC4, H2BC12, H3C1, H4C1, HADHB, HBA1, HBD, HDAC2, HDGF, HMGB2, HNRNPA0, HNRNPA1, HNRNPA2B1, HNRNPAB, HNRNPC, HNRNPD, HNRNPF, HNRNPH1, HNRNPH2, HNRNPH3, HNRNPK, HNRNPM, HNRNPU, HOXA10, HOXA7, HOXB8, HPRT1, HRNR, HSD17B12, HSP90AA1, HSPA5, HSPA8, HSPA9, HSPB1, HSPD1, IDH1, IDH2, ILF2, ITPR1, JUP, KHDRBS1, KIF4B, KLK11, KPLCE, KPNA2, KPRP, KRT1, KRT10, KRT13, KRT14, KRT16, KRT17, KRT18, KRT19, KRT2, KRT23, KRT5, KRT6B, KRT74, KRT75, KRT77, KRT78, KRT8, KRT80, KRT9, LANCL1, LANCL2, LCN1, LDHA, LDHB, LGALS1, LGALS3, LMAN2, LMNA, LRRC59, LSM14A, LSM14B, LTF, LUC7L2, LYZ, MAD2L1, MAPRE1, MAT2A, MDH1, MDH2, MIF, MPG, MRNIP, MRPL19, MRTO4, MSI2, MTFR1L, MTHFD2, MYL12B, NACA, NADK, NAP1L1, NCCRP1, NDE1, NDUFA9, NIFK, NKD1, NKX6-3, NLGN1, NME7, NMNAT1, NOB1, NOSIP, NPM1, NSMF, NSUN4, NSUN5, NUDC, NUDT21, NUFIP2, OLA1, PA2G4, PABPC1, PACSIN3, PARS2, PBDC1, PCBP1, PCBP2, PCID2, PCNA, PDHA1, PDIA6, PDK3, PEBP1, PEF1, PFN1, PGAM5, PGD, PGK1, PGLS, PGRMC1, PHAX, PHB1, PHB2, PIP, PITX1, PKM, PKP1, PKP3, PMPCB, PNO1, POF1B, PPA2, PPIA, PPIB, PPP1CA, PPP1CB, PPP2CB, PRDX1, PRDX2, PRDX3, PRDX4, PRDX6, PRKRA, PRMT1, PRPS2, PRSS1, PRSS3, PSAT1, PSMA1, PSMA2, PSMA3, PSMA5, PSMA7, PSMB1, PSMB6, PSMC2, PSMC3, PSMD11, PSMD14, PSMD8, PSME3, PSPH, PTBP1, PURA, RAB1B, RAB2B, RAB7A, RACK1, RAE1, RALY, RAN, RBM14, RBM17, RBM4, RBMX, RFC2, RING1, RNF220, RNMT, RPIA, RPL10, RPL10A, RPL11, RPL12, RPL13, RPL13A, RPL14, RPL15, RPL18, RPL18A, RPL22, RPL24, RPL26, RPL29, RPL3, RPL35A, RPL4, RPL5, RPL6, RPL7, RPL7A, RPL8, RPLP0, RPS11, RPS12, RPS14, RPS15A, RPS16, RPS2, RPS20, RPS25, RPS26, RPS27A, RPS3, RPS3A, RPS4X, RPS6, RPS7, RPS8, RPS9, RPSA, RTCB, RTN4, RTRAF, RUVBL2, S100A6, S100A7, S100A8, S100A9, SAE1, SAPCD2, SAR1A, SBSN, SDE2, SEC13, SERBP1, SERPINB12, SERPINB3, SF1, SF3B4, SLBP, SLC1A5, SLC25A10, SLC25A3, SLC25A5, SLC25A6, SLX4IP, SLX9, SMNDC1, SNRPA, SNRPA1, SNRPB, SNRPB2, SNW1, SNX32, SORD, SPINT2, SRM, SRP14, SRPRB, SRSF1, SRSF6, SRSF7, SRSF9, SSB, SSBP1, SSR1, ST13, STEEP1, SYNCRIP, SYNGR2, TALDO1, TBC1D19, TBCB, TBL2, TGM1, TGM3, THYN1, TPD52L2, TPI1, TPM2, TRIM29, TSLIG2, TSLIG3A, TSLIG3B, TUBA1B, TUBA4A, TUBB, TUBB4B, TUFM, TWF2, TXN, TXNDC5, U2SURP, UBE2M, UBE2NL, VAPA, VASP, VDAC1, VDAC2, VTA1, WDR5, WDR82, YBX1, YWHAB, YWHAE, YWHAG, YWHAH, YWHAZ, ZC3H8, ZCCHC3
Column: 41419_2026_9031_MOESM9_ESM.xlsx-Proteins-Gene_Name

Genes (254): ACTB, ACTBL2, ACTG1, AHCY, AIP, AK2, ALB, ALDOA, ALYREF, AMMECR1, ANP32A, ANXA1, ANXA2, ANXA3, ANXA5, ARF3, ARG1, ARHGDIA, ASS1, ATP5F1A, ATP5F1B, ATP5F1C, AZGP1, BLMH, BUB3, BZW2, C1QBP, C3, C8orf33, CASP14, CDSN, CFL1, CLASP1, CLIC1, CNN2, COL1A1, CPA4, CSNK2A1, CSTA, CTSD, DCAF7, DCD, DDOST, DDX1, DDX17, DDX3X, DDX6, DNAJA1, DNAJC9, DPM1, DRG1, DSG1, DSP, ECH1, EEF1A1, EEF1E1, EEF2, EFHD2, EIF2S1, EIF2S2, EIF2S3, EIF3E, EIF3F, EIF3G, EIF3I, EIF4A1, EIF4E2, EIF6, ELAVL1, ENO1, ENTR1, ERAL1, ETFA, EXOSC3, EXOSC4, FABP5, FBL, FLG2, FRG1, GAPDH, GBP1, GGCT, GOT2, GSTP1, H2AC4, H2BC12, H4C1, HADHB, HMGB1, HNRNPA0, HNRNPA2B1, HNRNPC, HNRNPF, HNRNPH1, HNRNPH2, HNRNPH3, HNRNPR, HNRNPU, HOXB8, HOXB9, HSP90AB1, HSPA8, HSPE1, ILF2, JUP, KHDRBS1, KLK11, KRT1, KRT10, KRT14, KRT16, KRT18, KRT19, KRT2, KRT23, KRT5, KRT6C, KRT73, KRT77, KRT78, KRT8, KRT80, KRT9, LASP1, LDHA, LDHB, LRRC59, LSM14A, MAPK1, MAPRE1, MAT2A, MDH1, MDH2, MPG, MYH3, NACA, NAP1L1, NDE1, NME1, NPM1, P4HA3, PA2G4, PABPC1, PAICS, PCBP1, PCBP2, PCNA, PDHA1, PDHB, PDIA6, PDK3, PEBP1, PFN1, PGAM1, PGAM5, PGK1, PHB1, PHB2, PIP, PITX1, PKM, PKP3, PNP, PPIA, PPIB, PPP1CA, PPP1CB, PPP2CB, PRDX1, PRDX2, PRDX6, PRMT1, PRSS3, PSMA3, PSMA4, PSMA8, PSMB6, PSMD11, PSMD14, PSME3, PSMG1, RAB1A, RACK1, RAE1, RAN, RBM17, RPL10A, RPL13, RPL13A, RPL14, RPL15, RPL18, RPL19, RPL29, RPL3, RPL4, RPL6, RPL7, RPL7A, RPL8, RPLP0, RPS14, RPS16, RPS19, RPS2, RPS20, RPS27A, RPS28, RPS3, RPS3A, RPS4X, RPS7, RPS8, RPS9, RPSA2, RTCB, RTN4, RTRAF, SEC13, SERPINB12, SETD9, SLC25A11, SLC25A5, SLC25A6, SMNDC1, SRSF1, SRSF5, SRSF6, SRSF8, STRAP, SYNE2, TGM3, TIMM50, TMEM109, TMPRSS13, TNPO3, TOMM22, TPD52L2, TPI1, TPM3, TSLIG3B, TUBA1B, TUBB, TUBB4B, TUFM, TXN, VAPA, VDAC1, VDAC3, WDR77, YBX3, YWHAB, YWHAE, YWHAZ
Column: 41419_2026_9031_MOESM10_ESM.xlsx-Proteins-Gene_Name

Genes (257): ABCF2, ACSL5, ACTB, AFAP1, AHCTF1, AHNAK, AKAP8L, ALDOA, ALKBH2, ANKRD11, ANXA1, ARID3B, ARL6IP4, ASPH, ATP5F1A, ATXN1, BAZ1A, BBX, BCLAF1, BUD13, C19orf47, CALD1, CASP7, CDC73, CDK1, CDK12, CDK9, CEP170, CEP43, CHMP2A, CLIC1, CLINT1, CNN3, COPS4, COTL1, CPOX, CRTC3, CSNK1A1, CTTN, CWC27, CWF19L1, CYCS, DAZAP1, DDT, DDX18, DDX21, DHX9, DNAJC9, DPY30, EEF1G, EFHD2, EHMT1, EIF3A, EIF4B, EIF4ENIF1, EIF4G2, EMSY, EP400, EPB41L2, ERCC1, ERI1, EXOSC9, EZR, FABP5, FAM169A, FAM50A, FASN, FEN1, FKBP15, FSCN1, GAPDH, GART, GATAD2B, GPHN, GRHL2, GTF2I, GTPBP1, H2AC11, H2AC12, H2AC14, H2AC18, H2AC20, H2AC25, H2AC4, H2AJ, H3C1, H3C15, H4C1, HDGF, HECTD1, HINT1, HMGB1, HNRNPC, HNRNPDL, HNRNPK, HNRNPU, HSP90AB1, HSPA4, HSPD1, HUWE1, HYDIN, IARS1, IMPDH2, ING3, INTS10, KAT6A, KNL1, KRT81, KRT83, KRT86, L3MBTL3, LANCL1, LASP1, LMNA, LRRC59, LRRFIP1, LSM6, MAD1L1, MAPRE1, MATR3, MCM3AP, MDH2, MDN1, MECP2, MFAP1, MGA, MKI67, MLKL, MORF4L1, MSH6, MTMR12, MYBBP1A, NAE1, NCAPH, NCBP1, NCOA3, NCOR1, NCOR2, NFATC1, NFIA, NOLC1, NONO, NOP56, NOP58, NOSIP, NRGN, NUCLEOLIN, NUDT21, ORC2, ORC4, PAF1, PAICS, PARP1, PAWR, PCLAF, PCM1, PDLIM1, PDLIM5, PDS5A, PFDN4, PHACTR2, PHAX, PHB2, PHC2, PHF8, PHIP, PLEC, PLIN3, PLK1, POLDIP3, POLL, PPP1R12A, PPP1R14B, PPP1R2, PPP1R8, PPP2R2A, PRPF3, PRRC2C, PTBP1, PTGES3, RAB3GAP2, RAD51AP1, RAN, RANBP2, RBBP4, RBM10, RBM22, RCOR1, RCOR3, RDX, RECQL5, REEP5, RFC1, RPL19, RPL4, RPL5, RPL8, RPS4X, RRS1, RSBN1, RSBN1L, RSF1, RSL1D1, SAE1, SART1, SCAF11, SERBP1, SET, SETX, SF3B2, SFMBT1, SH3GL1, SLC27A3, SLC4A1AP, SMARCA5, SMARCC1, SMCHD1, SMTN, SRBD1, STRN, SUB1, SUGP2, TARDBP, TASOR2, TCOF1, TERF1, THRAP3, TIMELESS, TMPO, TP53I11, TPX2, TRERF1, TRIM28, TRIR, TSLIG3B, U2SURP, UBAP2, UFD1, URB1, USP34, USP7, UTP20, WBP4, WDFY3, WIZ, XPO1, XRCC5, YWHAE, ZC3H11A, ZC3H18, ZMYM3, ZMYND8, ZNF217, ZNF385A, ZNF512B, ZNF618, ZRANB2
Column: 41419_2026_9031_MOESM11_ESM.xlsx-Lysine-lactylated_proteome-Gene_name

Paper: PMC13542245
